Paper: PMC10760047 (part 2 of 3)
Source: Rummagene, which extracts columns of genes from supplementary tables. Genes are given as human symbols even where the study used another organism, and not in the table's order.

Column: media-1.xlsx-Sh-3_Fig3C-Unnamed_3
Caption: known SQSTM1 interacting partners like KEAP1, PRKCI, NBR1, Ubiquitin and others (Figure 1E and **Supplementary Table 1**)
Genes (1454): DCXR, BRCC3, HADHA, CHD1, EEF1G, POLR2A, MAGED2, KANK1, PSMB1, RPL35A, GTSE1, SHC1, ZNF598, HUWE1, CCT6A, CDC37, DNM1L, STAMBP, PLS3, DRG1, ESYT2, CKS2, ACIN1, TWF1, ATP2A2, SKA3, RPL35, DNPH1, ACACA, TBC1D15, RPL13, XRCC6, HK1, SLC25A13, ZFAND6, DDX18, SMC2, RBM34, DCTN4, CLIC4, PLK1, ATP5F1A, SAV1, MAP4K3, PDHB, RPL18, CHUK, KANK2, LPP, SFN, MCCC1, TXN, RPL27A, EIF4G2, RPL36, DIS3, EPS15, HNRNPL, EIF3F, RAVER1, TRAP1, TCF25, HSD17B4, HNRNPDL, EIF3H, CPNE3, ETFA, KIF14, JPT1, FAM120A, CCT5, SNRPA1, SEC16A, GTF3C4, SORD, DDX47, NUMB, PNN, PDHA1, TRMT1L, BOP1, CDC7, RBM15, YWHAE, PGK1, FBL, PXN, SMC3, MAPRE2, DCAF7, PUF60, SBSN, TMCO1, POLR2B, NT5DC2, DHCR7, IST1, UBE2T, LARP1, MIB1, EIF3I, PPIA, HNRNPD, COMMD4, CDC5L, DPYSL3, BLVRA, AIMP2, HDAC2, PYGL, RBM25, GTF3C1, DNAJC11, SETD1A, U2AF2, PLEKHA5, DNM2, RARS1, EIF4A1, PRPF4, CANX, HSP90AB1, GNAS, TBL2, UQCRC2, ZC3H4, ZNF146, PDAP1, MRPS2, CHEK1, RPS27, RPS12, ATP5PO, USP54, ATXN2L, AURKB, RPS6KA3, ZC3H7A, CSE1L, PSMC6, UTP6, SNRPD2, ALMS1, DTNA, PFN1, RPL11, SYAP1, RPS14, HSPA4L, GAPDH, TKT, H4C1, SRPRA, EIF5, MIOS, PMS1, REPS1, CCNT1, WDFY1, RPS29, TTC31, PARP2, RPL9, DYNLL1, DDOST, BAZ1B, FLII, DBNL, DDX27, CLUH, TANK, ACTR2, MYH9, SLC37A4, FXR2, MRPL16, YTHDF2, WDR46, SRA1, PKP1, EIF4A3, PPIL4, KHSRP, AFDN, RPL22, COPS6, ESYT1, CAT, MRPS12, SLC16A1, UBA2, CCNB1, PDLIM4, MTRR, RER1, RPL32, MRPL38, DLGAP5, LUC7L2, CCDC43, RPS5, MDC1, SEC61A1, SCYL2, SLC25A11, ZNF503, TARDBP, SRRM2, STIL, DDX6, PHB2, ANKS1A, ADSL, RPS25, MYO6, LRRC47, AHCTF1, AP2A1, CSRP2, CNN2, STK3, TP53, GEMIN4, CDK5, WASL, SHKBP1, GRWD1, AIMP1, GCDH, CC2D1A, H3C1, KPNB1, ETF1, MRPL14, DHX15, NXPH3, BCOR, HNRNPAB, KIF5B, CBLB, UCHL1, PC, DPH7, CORO1C, WDR6, RPN1, RPL23, ACSL3, ZNF512, MACROH2A2, EZR, PPP2R5D, CTNND1, LIMD1, OCRL, PTPN14, RUVBL2, SHTN1, MRPS16, OXA1L, EXOSC10, SREK1, GTF3C3, PCBP1, RSL1D1, SND1, POF1B, SNRNP200, SEC23A, KIF11, DHX29, IQGAP1, RPS2, H3C15, RIOK1, PRPF38B, FAM222B, PSMA1, UBTF, CD2AP, APRT, ARFGAP1, HSPE1, SRRT, SFPQ, GNL2, ENO1, HNRNPUL1, RPS21, EPS15L1, CCT7, COL22A1, MAP2K1, KPNA3, SRP9, EIF2S1, TUBB, P4HB, CFL1, CYFIP1, MYH10, PSMB2, PPAT, HAX1, EIF4E2, RPS17, NUP214, HAT1, MALSU1, SON, MAP4, RPL10A, SEC11A, RAB3GAP1, RPS6KB1, RUFY1, SLC7A5, DDX50, PCNP, DHX16, HADHB, SLK, YEATS4, AZGP1, ACO2, ARCN1, TMOD3, STIP1, RPL31, BCR, EDRF1, PNISR, SNRPD1, ARPC3, ANKHD1, TPI1, HSDL2, HNRNPM, DKC1, PSMA3, TAGLN2, SRP54, MYO1B, SEC61B, NRBF2, CEP164, NHLRC2, RPS15A, TEX10, CNOT8, RPL7A, CAPN1, STRAP, WDR75, RAN, BMP2K, HSPA5, NOL10, ARFIP2, JUP, PTBP1, YKT6, NOP2, FLOT2, NDUFS7, PARK7, ADNP, PRRC2B, CIP2A, RANBP2, OLA1, RPS16, GTF2I, NUB1, EIF4A2, ODF2, DDX39A, MB21D2, HNRNPA3, SEC23IP, ARAF, VBP1, FAM193A, SERBP1, EEF2, PDXDC1, AIFM1, DOCK7, DFFA, KRT19, EBNA1BP2, PDLIM1, BLMH, ATIC, EIF3G, HNRNPK, CUL1, RBM14, PTGES3, PLIN3, RAB8A, VDAC3, KHDRBS1, CDIPT, ASNS, HINT1, SH3PXD2B, DDX39B, SPAG5, SQSTM1, TRIM9, ABCF2, SF3B1, SSR4, ZC3HAV1L, PKN1, IGF2BP3, TECR, FEN1, SUGT1, MCM6, PKM, MAP4K5, PARD3, XIAP, RFC5, DCD, ACTR1A, SPAG9, GFM1, NSUN2, GTPBP1, OAT, SPRTN, STK38, TENT4A, NIFK, YWHAQ, TBL3, RCC2, UQCR10, AHNAK, CHERP, FARSA, TRMT10C, SHMT2, NOSIP, TUBB2B, ARFGAP2, IFT172, HSP90AA1, DYNC1H1, RPF1, PTPN11, AMOT, CYB5R3, MDH2, GPATCH8, SLC3A2, PTCD3, PKN2, ABHD14B, TBCE, CNOT2, AHCY, DCPH1, TRIM25, RPS13, EDF1, TFRC, ZFAND5, MYO1C, VCL, PABPC4, ANXA5, AARS1, RRP7A, HDHD5, FLYWCH2, NPEPPS, CFAP36, ILF3, DEPDC7, PRMT7, FHL1, PRRC2A, MT-CO2, POLDIP3, EPB41L3, GTF3C2, GMPS, PRPF6, ERCC2, RAB10, MIS18A, TUT4, EIF4B, CNN3, CSDE1, PPIL1, ACTR3, WDR3, MRPL9, BCCIP, NNT, NXF1, EPN1, ANAPC1, MRPL15, NOP56, PSMA4, GSE1, DSC1, FNBP1L, DDX17, FUS, KIAA1671, CEP85, OBI1, CCDC85C, R3HDM1, STEEP1, SERPINH1, CEBPZ, SEC24A, MATR3, SPAST, ARL1, SNAP29, NT5DC1, CAPZA2, NOC2L, RRM2, PCBP2, CTBP2, CLTC, FHOD1, CTSD, ZFYVE16, EEF1D, TXLNG, RPAP3, MKI67, PRPF8, TMF1, NUP160, NUP42, XRCC5, FLOT1, SNCA, FBXW11, TGM1, BTF3, RPL14, TOMM40, NOB1, MAP2K2, GATD3, GPBP1L1, CLIC1, ALDH18A1, HEATR1, NBR1, DNAJA1, PHGDH, PYCR2, POLD3, SSRP1, SNX4, EIF2A, ARFGAP3, CAD, IARS1, TTK, CEP152, ABRAXAS2, PHB1, PSMD14, FDPS, RPL5, RPL38, ACLY, EIF2B4, MRPL3, TOM1L1, EEF1A2, GAK, AAK1, SRSF6, PYCR3, STT3A, FUBP1, PCMT1, YAP1, NSF, MKRN2, KEAP1, GRK2, CBR1, RRP1B, ATAD3A, CCT2, SERPINB3, HSDL1, C1orf198, GTF2F2, BAG3, GPBP1, CSNK2B, RNF2, TLN1, SHB, HK2, GIGYF2, HMGCS1, BUB1, PRKCI, CROCC, RPS24, HDAC6, TNRC6A, HADH, NEFL, ELP4, ZNF629, ANXA1, AP3B1, TOLLIP, OTUD4, XPO1, GMPPA, UPF1, HCFC1, PPME1, NCOA4, TUBA1B, PAPSS1, ZC3HAV1, NECAP2, RC3H1, ZYX, ALDH1A2, TRIM28, MEPCE, PLEC, PRRC2C, STOML2, IPO4, COMMD8, LATS1, TBK1, ARPC1B, NACA, C1orf35, TUBA1C, PMVK, ADAR, AGO1, ALKBH3, AHCYL1, SPDL1, NIPSNAP1, SNRPD3, DIMT1, NMD3, SLC25A1, DDX20, PRDX2, SASS6, CNOT3, UBA1, NKRF, NUDT5, PJA1, SENP2, DCAF13, POLD1, PSMC4, CBS, YWHAH, CPSF6, EFHD2, PPID, TM9SF3, YARS1, GTF3C5, PRDX5, RPL28, NAV1, CSNK2A2, MTREX, LARS2, PTRH2, PSMB4, COPB2, VPS26A, NEFM, ANAPC10, PSMC3, EDC3, CEP170, CTTN, KHNYN, RPS8, TTF2, MRPS9, CNOT12, CSPP1, TMED10, CWC22, RPL15, PRP4K, RAB3GAP2, VTA1, AQR, GALK1, LASP1, U2AF1, RRS1, NDRG1, TYMS, RACK1, THEM6, MRPL13, RAB1A, ACOT7, CEP350, PPP1CC, DDX54, ECM1, SLC25A5, PALLD, DICER1, CELF1, UTP20, FASN, CPEB4, KIF2C, LGALS3, ERH, NOC3L, PAICS, CDV3, ARHGAP35, RPS9, RPS3A, RAB21, TAX1BP1, SEC23B, RAB5A, CKAP5, SYTL4, GGA2, HBS1L, LARP4, ARPC5, PSMD6, RBMX, SECISBP2, RPL24, RPL37A, LMNB1, CYLD, EIF5B, PTBP3, TIMM44, ARL6IP4, GLO1, AMPD2, DIAPH3, DDX46, NOLC1, DYNC2H1, ATP5F1B, EIF2B5, XRN1, LSG1, AZI2, PCCA, RPS6KA1, LUC7L3, NOL9, TFG, SBDS, BRIX1, ABCF3, PSMD3, CHMP4B, TARS1, ANXA7, GSPT1, TACO1, WDR18, MCM2, FARSB, PPP6C, PHF6, RUVBL1, NCBP2, HSPD1, CASP14, OTUB1, PRDX6, HP1BP3, DHX9, SUPT5H, TOP2B, LZIC, G3BP1, USP9X, TNIK, MRPS31, SWAP70, UBAP2L, DCP1A, FIGN, RPL7, RPL3, PUM3, ARFIP1, MDN1, KATNB1, STAU1, SNAP23, ABCF1, PFKM, CCDC50, DIAPH1, NCAPH, DHX57, CAMK2D, DARS2, ERBIN, LBR, PRPS1, CHD4, ILK, NONO, IGF2R, AKAP11, RPL18A, DDX24, PDLIM3, RPL30, HNRNPR, HNRNPU, IGF2BP2, RRP12, FAR1, SLC25A6, MRPS5, PFKL, CEP41, CALD1, EIF4ENIF1, CEP55, PIK3C2A, KPLCE, ATP1A1, NPM3, LIG3, NUP98, DDX5, G3BP2, AP3M1, PSMA5, MTMR12, RAB7A, MKS1, G6PD, RPS19, MRPL19, DVL3, IRS4, LRPPRC, PSMB5, SNX1, POLDIP2, DHX37, DBN1, ARL8B, XAB2, PJA2, ACAT1, CTU2, ETFB, EPB41L2, COPA, MGST1, MAP1B, RPS18, EIF3E, GANAB, MCM4, APC, FAM168A, ECHS1, PRPF3, NIPSNAP2, GSPT2, ARF4, TCP1, NSA2, NUP107, HDAC1, SLC25A10, STAM, GOPC, RPA1, ACO1, ZMAT2, OTUD3, RPL7L1, AP3S1, SAMM50, ACAD11, PPP2R5C, PPIL2, UBR4, TK1, AGTPBP1, MSTO1, COLGALT1, IDH3A, ABCE1, AURKA, MRTO4, NUCLEOLIN, SERPINB12, TMPO, CMTR1, SMC1A, POP1, LDHA, HELZ, ENSA, NDUFA8, CORO1B, TIMM50, RIPK1, USP15, ARPC2, EDC4, HSPH1, LZTS2, CAPZA1, HELLS, BUB3, CNOT10, APBB1, S100A8, AP1M1, PSMC1, ATXN2, GNL3, USP7, SUGP2, CSNK1A1, EIF3M, NSDHL, TAF2, RO60, EIF2AK2, YTHDF1, DRG2, PES1, ZCCHC14, SDHA, IDI1, VCPIP1, ARG1, SLC25A3, PDLIM5, MTPAP, ASS1, FUBP3, KIAA1191, RPS11, MTR, TANC1, MCMBP, MYBBP1A, EIF3D, ATXN10, CUL4B, PDCD5, ASCC3, TARS2, MRPL45, SMAP2, RPL34, PPP1CB, EPN2, DPYSL2, CARM1, GSDMA, NUP155, IMMT, ILF2, PFN2, UBAP2, YTHDC2, CCDC102A, CKB, SKIC2, WDR59, STT3B, STAT1, AP3D1, RPTOR, LRRC40, SLC25A4, PAK4, DHX30, SPATA2, CDK2, CLINT1, BRD2, HACD3, CNOT4, ZNF326, ARF5, MOV10, SEH1L, AUTS2, ATP6V1A, RPL8, ANKHD1-EIF4EBP3, MPG, ZC3H15, BAIAP2, MAGED1, ATP5F1C, NUDC, RPLP2, SPTAN1, PDLIM7, MLF2, RPL10, NUP153, EPRS1, TOP3B, SMARCA5, MED15, CHORDC1, MRPS34, CCDC124, RPL19, PRDX1, PUM1, EGLN1, TDP2, DDX1, RPS27A, RALY, GCN1, MTA2, SF3B3, NAT10, GART, CPSF7, SRPRB, RPL23A, NDUFA13, AHSA1, SLAIN1, EIF2S2, RNPS1, U2SURP, MPP1, NAA50, SRP14, FERMT2, UNC45A, SNRPC, ATP6V1H, SMAP1, DNAJB1, SNX2, DARS1, S100A9, TUBGCP2, SLC1A5, SNW1, CIAPIN1, MCM5, HSPA9, LIMA1, ALDOA, PSMC5, NAA15, TJP1, TAB1, PGD, CAPN7, NUFIP2, USP5, FLNA, SH3D19, SREK1IP1, RPL21, GEN1, SRSF3, TNRC6C, PRKDC, FBRSL1, TRIP6, SH3BP4, MSN, PELO, NOP58, EMD, LGALS7, CWF19L1, NDUFA9, PIBF1, PSMC2, EIF3A, MCM7, CTPS1, UBAP1, TMEM263, RRBP1, PRDX4, GLA, ANKRD17, BUB1B, ZC3H11A, FTSJ3, VDAC1, AGO2, GTPBP4, PCNA, CTU1, LTV1, FXR1, NCDN, KLHL13, CBL, PARP1, FAU, TSFM, CTNNB1, RBM39, MMS19, NUP188, KIF23, RPL6, RAB14, PPA1, TUBB6, TAMM41, PPP1R13L, EFTUD2, PWP2, AP2M1, EIF4H, MRE11, KLC1, TAB3, PIN1, CDC27, IGBP1, TRIP13, CDC20, TUFM, ELAVL1, NUP93, NOL6, FH, ARL6IP5, RANGAP1, TTLL12, NDUFA10, SNX17, ANXA6, UTP18, STOM, LDHB, FASTKD4, KPRP, NUP205, MID1, ALG13, DHX36, STMN1, CLPTM1, NFX1, VPS29, ENAH, NKTR, DSP, NUDT21, MELK, TTC9C, SRPK1, NUP133, DHFR, RPN2, PPP6R3, RPF2, PIK3R4, RPSA, LARS1, RPL12, PPP2R2A, MRI1, ELP3, FABP5, MEIOC, THOC2, PFAS, CAND1, FSCN1, HNRNPA0, SYNRG, SURF4, MPC2, CCT4, PTPN23, SRM, RPS28, DDX23, ATP5MG, DNAJC13, COPG1, TNIP1, ARGLU1, PDCD6IP, AMOTL1, SF1, BPNT1, VPS33A, GNB1, MSH2, RRM1, HNRNPA2B1, GPI, RPS6, TXNDC9, RBM28, NUMBL, UBLCP1, RIOK3, BMS1, DSG1, UTP14A, PUS1, XRN2, HYOU1, MTCH2, LYPLAL1, TUBB4B, AGFG1, IRAK4, CAPZB, PSAT1, MAPRE1, WIPI2, SH3GL1, UTP4, CCT3, AKR1B1, SMC4, UBA6, NPM1, RPS7, KCTD3, TWF2, EIF3L, CCDC138, XPOT, HSD17B10, USP10, RTCB, RNF214, SRSF11, MAD2L1, RPS23, SMG9, PGAM5, AP1G1, SUMO1, AP2A2, USP53, FCF1, APPL1, YBX1, GFPT1, SPART, HSPA8, SEC24B, HAUS6, ZFP36L2, PSMD2, NAA10, HSPB1, HNRNPH2, MRPL23, PAK2, GSK3A, RPL27, LUZP1, ABLIM1, RFC4, IGF2BP1, UBE2L3, VIM, TNRC6B, ACOT9, SCYL1, BCKDK, DDX56, TES, YTHDC1, NCLN, LTA4H, PICALM, AAAS, SLC29A1, IMPDH2, PDCD11, RPS20, MRPS27, MRPS22, HSP90B1, DPM3, PKN3, VARS1, MYL6, TRIP12, OGA, IPO8, PRPSAP2, HNRNPH1, COTL1, NUP37, ERCC6L, SUPT16H, IARS2, TRIM26, SMG7, CACYBP, CDK4, NAP1L1, SUCLA2, KARS1, NGDN, CUL3, ZCCHC17, MGST3, NYNRIN, PNO1, TUBB4A, SRSF7, COPZ1, MTA1, ZC3H18, NCAPG, TIPRL, EIF2D, GLUL, YWHAZ, PSMD8, EIF4G1, SNX3, LYPLA2, ESS2, PLAA, SFXN1, RBM22, MTMR6, MARK2, RHEB, HNRNPH3, RP9, TAB2, WDR36, SEC31A, PATL1, RAD50, TP53BP2, EIF3B, CCT8, KPNA2, LMNA, ELP1, JADE3, TMEM33, ARHGAP1, PDIA3, CLPB, TOP1, RANBP1, RAB5C, NANP, DNAJB6, COPB1, CHMP2B, CSNK1E, DDX52, AASDHPPT, TMX1, RPL4, MCM3, ZNF22, VPS37A, ABCD3, NCOR1, CNOT1, MSH6, PSMD4, UBE2M, TTC4, MACROH2A1, RAB5B, HNRNPF, MAZ, EIF4G3, WARS1, NEDD1, LRATD2, DDX21, NUMA1, PYCR1, BCAS3, VDAC2, HDLBP, SRP72, N4BP1, LARP7, GSTP1, HLCS, IRAK1, HAL, RCC1, CDC25C, RTRAF, STAT3, UQCRC1, MAP7D3, IPO7, AMER1, ABCB7, TOP2A, SEC24C, MTHFD1, TGM3, DNMT1, RPS3, NAMPT, DDX42, GPRASP2, FAF2

Column: media-1.xlsx-Sh-4_Fig4E-Unnamed_3
Caption: known SQSTM1 interacting partners like KEAP1, PRKCI, NBR1, Ubiquitin and others (Figure 1E and **Supplementary Table 1**)
Genes (1175): YTHDC2, MCM3, QNG1, DARS1, PDHA1, NLRX1, ANLN, ATP6V1H, PES1, MACROH2A1, RALY, ATP2A2, HSPE1, RNH1, HSPA8, SERBP1, SMG7, XPO1, MAGED2, RBM15, SQSTM1, HBS1L, AARS1, KIDINS220, NUMA1, ARIH2, ABCF2, DUT, CPSF6, DDX20, VDAC1, GPSM1, FDXR, MYH9, LMNA, HK2, IPO5, CTBP1, EDC3, FABP5, SMC3, WDFY1, RPL31, ELOC, EMD, PRP4K, PC, ALDH1B1, PWP2, SFN, COPG2, MON2, SAE1, TUBB, SRSF3, SLC25A3, ETF1, UBE2T, HNRNPA3, EIF3B, PNKP, MARK2, PAK2, TCOF1, CDV3, HSD17B4, GAPVD1, MLF2, MOV10, PIN4, ARF4, FAF2, DPM1, CDK2, GRPEL1, TES, POLR2B, HSPBP1, PRDX5, TTK, NBR1, ACOT9, YWHAH, VCL, POLR2C, USP9X, SFPQ, KIF22, NUP93, RPS27A, PAICS, AGFG1, RFC2, QTRT2, LGALS7, HSPB1, HACD3, UQCRC1, RBM26, GART, AHSA1, EEF1G, OAT, GNE, SH3PXD2B, TEX10, RPL21, GFM1, NAA50, FXR2, RPS17, NSDHL, COLGALT1, CMTR1, SRPK1, ADAR, PSMA4, NOL9, RPL18A, EPPK1, DDX54, WDR82, RPL34, PDXP, ILF3, ATXN10, REPS1, MRPL14, PRDX3, TIMM50, HPF1, ACAT1, TRRAP, SLTM, RPA1, RPL5, PDCD11, PKN2, PPIG, AP3D1, PA2G4, USP54, EIF2AK2, SSRP1, GTPBP4, PSMC1, PGD, ADD1, FASTKD4, DDX24, PYCR1, COPS4, EPB41L2, NOP56, RPLP2, YARS1, PYCR3, GTF2F2, RPL3, RPL12, MSH6, PSMC6, DNMT1, SNRPD2, MID1, WDR3, RPS24, PRPS1, RUVBL2, RPL15, UTP6, POLR2A, CLUH, CDC5L, LRBA, RPS11, SLC16A1, RPS3A, KPNA2, U2AF2, HNRNPU, RPL11, EIF2S2, NIPSNAP2, NUP98, MTA2, NUCLEOLIN, MRPL13, CDIPT, AK2, HSPA4, LONP1, CTNND1, IQGAP1, GSTP1, SNX2, RPL8, PDP1, ADSL, THRAP3, MDH2, RPA2, EIF3G, TOP2A, PSMD8, NDUFA13, SNAP29, NAT10, AGPS, ZW10, AP1B1, KIF2C, TIMM29, NSF, PFN1, TOE1, ERLIN2, COPG1, GSK3A, SYNRG, DYNC1LI1, DCK, HAUS6, SLC25A4, SMAP2, DYNC1H1, IARS2, MATR3, CYFIP2, PDIA3, BYSL, PRPF8, UBA2, DOCK7, GTF3C4, PDCD5, PTBP3, TIMM44, RPS6KA3, RECQL, ABCD3, GANAB, MORC2, SMAP1, SEC16A, PTPN23, PELO, RPS15A, HNRNPD, PRDX6, SLC25A11, KRT6B, COIL, HNRNPL, SRCAP, MDN1, MTHFD1L, TTC9C, BUB3, GRWD1, NHP2, PRPF4, OLA1, NDUFA9, EIF3I, TRIP13, PPAT, PPP1CB, DNAJC2, SUGT1, UGP2, TOP2B, TUBB2A, TNPO3, IPO4, ALDH18A1, PTPN11, PDIA6, MRPS2, TBCD, TRIP12, MCM4, SNX6, RPL24, NCAPH, UTP25, HNRNPK, EIF2B5, ZNF22, ADSS2, FHL1, CYB5R3, U2AF1, SUCLA2, PMPCB, PPP2R1A, FAF1, METAP1, TMED10, PRPF6, CORO1B, PGP, BAZ1B, PTDSS2, ILF2, IGF2BP1, GPI, CLINT1, CASP14, PSMC4, STIP1, IDH3B, XRCC5, CDK9, PLEC, HP1BP3, CCAR2, RER1, ASCC3, PKP1, SUPT5H, RAB1A, PGK1, SKIC2, MCMBP, EIF3M, SF3B3, ACLY, PFKP, RAN, ARCN1, KLC1, SIN3A, FLOT1, DNM1L, TBC1D15, DDX39A, RPS16, RPS18, NT5DC2, VDAC3, USP10, RPS3, BRIX1, DHX9, KIF1A, VCP, SEC63, UCHL5, ISOC2, MRPL18, RPS7, TECR, DDX39B, DHX15, SEC24C, CCAR1, AFDN, EIF4G2, GLUL, DNAJA1, NDRG1, MAD1L1, RPS20, SF3A1, MYO1C, DSC1, FUS, GDI2, GOT2, HADH, NUDC, POLD2, UPF1, SRSF7, FAR1, SYNCRIP, AP2S1, EIF3D, HDDC2, C2CD5, OGT, TP53, ATP5F1A, ACBD3, FLOT2, RPS9, CSNK2A2, POLR3A, RPN2, XAB2, PGAM5, NOC3L, EDC4, KPNA6, GTF2I, CCT4, TGM1, RPL7A, LARP4, PHGDH, NSUN2, VPS26A, WRNIP1, CBR1, ZMPSTE24, ZNF280C, RHOT2, EGLN1, PDS5B, TRMT2A, SURF6, MRPS27, STXBP3, MRI1, SSB, HK1, DDX1, HNRNPH3, DLD, MAP1B, DDX23, CCT5, TELO2, FASN, TRIM28, IDH3A, MRPS34, HADHB, TBL3, CCT2, ALDH1L2, MPST, CFL1, DARS2, PKM, HDAC6, RPL30, SERPINB6, PPP6C, RAVER1, RPS6, ARFGAP1, DSG1, HTATSF1, ATP6V1A, PFKM, NDUFA6, HNRNPH1, IPO11, AQR, NDUFS2, ARID1A, TRA2B, CEP85, SEC24B, NOLC1, ZNF598, SPTAN1, POLD1, NAA25, PSMD13, CLTC, XRN2, PSMD6, RPL19, CTBP2, AMOT, HAT1, PBRM1, STOML2, HSD17B10, HDAC1, PRKDC, SNRPD3, CUL4B, USP7, NCAPG, SEC11A, HYOU1, TARS2, RPL18, TSN, RPS12, PDHB, SMC2, CCNB1, PAFAH1B3, SERPINH1, AP1M1, NUP133, PAPSS1, MEPCE, HUWE1, ROCK2, USP5, KIF5B, VIM, PSMD14, JPT1, RPS2, EBNA1BP2, UBE2I, SERPINB1, TLN1, PSMA5, KPRP, AASS, ARG1, NOL6, DYNC2H1, ATL3, RPS19, ENSA, HDLBP, TMPO, PMVK, GRHPR, MT-CO2, ANXA1, GSTM3, PRDX1, COPS2, RPL28, SMC4, TARS1, CNOT3, BCAP31, PPP1R8, NAA10, PSMA1, GEMIN4, RPL4, TRMT10C, MYO6, ANXA5, MAPK3, BMS1, EXOC4, HNRNPUL1, COPA, TCERG1, SETD1A, DHX37, UBAP2, NOC2L, RPS6KA1, SND1, SSR4, SF3B6, AGK, TRIP6, FBL, CLIC4, TUBB3, UBA3, APEX1, ARHGEF2, PNO1, SLC25A10, RUVBL1, CACYBP, TPI1, RPL36, MAPK1, WDR36, XPO7, TARDBP, CHD4, NAMPT, PSMC3, GNL1, COMMD8, NCAPG2, RPS14, ANXA7, DNM2, HNRNPDL, LMNB1, IGF2BP2, CHERP, RPS23, CLPB, IPO7, BZW1, MTOR, EIF3E, MRTO4, RANBP3, UNC45A, LRRC40, NOP2, RRM1, SUPT6H, MTCH2, RPSA, GMPS, MCM7, LMNB2, HSPH1, NCLN, CORO1C, DDX50, THOC2, RPN1, HNRNPA2B1, MCM5, XPO5, OTUB1, DCD, ZC3H14, RAB3GAP1, ERO1A, PIK3C2A, IPO9, ZC3H13, ACAD9, AIMP1, RNF40, SEC23IP, PSMA7, RRP12, HDHD5, DIS3, SCYL1, RPF2, CAT, TNRC6A, FLNB, PSMC2, P4HA1, MAPT, TXNDC17, WARS1, PSMD2, PRKCI, LPP, YWHAZ, LZIC, RBBP7, DNAAF5, SRP72, PDLIM5, MSH2, LUC7L2, PDCD4, KIF11, RAD50, ANXA6, POF1B, CAPZA2, ESYT2, TTC4, EEF1A2, ALDH9A1, UBA6, MYBBP1A, SMPD4, MAGED1, TFG, PTGES3, ORC3, RBMX, PARP2, FAM120A, LTV1, NUP107, TP53RK, PSMD4, MTHFD1, PSMD3, NUP210, ZNF326, MRPS5, GSDMA, ADNP, LARS1, IMPDH2, PYGB, PPP1R12A, DDX6, UBE2L3, EPB41, UBLCP1, VPS35, CSNK1A1, TFIP11, SUPT16H, DRG1, JUP, PPME1, BCLAF1, YBX1, CUL3, UQCRC2, ARPC2, USP39, ASNS, EIF3F, SOAT1, MRPS16, GSPT1, GTPBP1, WASHC5, PHB1, CCT3, LIG3, FTSJ3, MRPS9, PDCD6IP, ATP1A1, EFHD2, DDX18, PUM3, RANBP2, UTP11, PPIB, GTF3C2, PPP2R2A, RFC3, PRPF3, NOP58, NCKAP1, RTCB, HSDL2, API5, PRDX2, TIPRL, ACTN4, FH, DEK, DKC1, SON, REPIN1, SRRT, SHMT2, VPS4B, SMARCA5, PPIL1, YWHAE, TOLLIP, SRSF9, HEATR3, CCT7, EIF4A3, AHNAK, RPL22, SART3, CTPS1, SLC1A5, PLCG1, HSD17B12, CKB, HNRNPR, VARS1, NUP153, AHCY, PPL, SNRNP200, RPS21, SMARCC1, ELP1, ERH, IARS1, NUP85, CUL1, MED1, RPL7, COPB2, PLS3, BLVRA, COPB1, RPL14, RPS13, C1orf35, MRPL15, SLK, TXN, PFAS, HADHA, STAT1, LYPLA2, TTLL12, KDM1A, GNB1, KIF2A, PDLIM1, LDHA, EPRS1, AP2M1, VIRMA, G3BP1, HNRNPF, MTREX, CDS2, PRDX4, LPCAT1, VDAC2, CHORDC1, NUB1, FANCD2, EIF4A2, KNTC1, NARS1, AIFM1, SRPRA, LRPPRC, HPRT1, LRRC1, YTHDF2, CAPZB, PGAM1, LYPLA1, CSDE1, NUP160, CCT6A, HEATR1, NKRF, MCCC1, EPB41L3, PGM2, HAX1, EIF4E2, ALDOA, DDX56, DNTTIP2, HNRNPM, PIN1, IST1, MYO1B, TRAPPC3, HNRNPA0, STT3B, VTA1, TWF2, NSA2, PDCD6, KHSRP, RPL27A, NCBP2, DCPH1, RPTOR, DNAJC7, MCM6, NAA15, RANGAP1, CPSF7, DDX17, PUM1, CTR9, ABCF1, DDX21, MSN, PRPS2, ZYX, GPBP1, SRRM2, SEC23B, HSPA4L, GLO1, IMMT, NCAPD3, LBR, RIOK1, RRP1B, SEC31A, RCC2, PARK7, PNP, MYH10, PSMD7, HCFC1, SMC5, NCAPD2, FERMT2, PRPF38B, PRMT1, ANXA11, SRM, SF3A2, GTF3C5, CDK4, EIF4A1, PRRC2C, CRNKL1, PSMC5, LDHB, GNL2, DDX52, CAPN1, EML4, HTT, SRP68, CKAP4, FKBP4, SPAG9, RCC1, EFTUD2, TNPO1, CUL2, DHX36, KPLCE, NCBP1, GALK1, PPA2, TUBGCP2, RANBP1, CWC22, BPNT1, SF3B1, MCM2, BCCIP, CAD, SMARCA4, PCK2, DSP, UTP15, URB1, FLNA, XPOT, RPL23A, KEAP1, H4C1, ELAC2, POP1, CTCF, RHEB, NUP205, MAPK14, TNRC6B, ACTN1, SYMPK, SBDS, CPVL, ATAD3A, GCN1, SACM1L, KARS1, ATAD1, RPL35A, UBA1, IDH2, CC2D1A, DCAF7, RPL9, DDX5, SRSF6, P4HB, ELAVL1, NNT, CPNE3, DCAF13, ATXN2L, PCNA, STAU1, RFC5, TMEM33, COTL1, TUBB6, SLC25A5, GSTK1, EIF2A, PRKAR2A, CBS, RPL23, RAD21, SNRPA1, HNRNPH2, TFRC, KPNB1, CALR, XRN1, DBNL, DDX46, LIMD1, INTS5, XRCC6, UBAP2L, RBM34, SASS6, TCP1, PHB2, PTBP1, DNPH1, PRKAA1, ATIC, NONO, PFKL, NIPBL, SLC25A13, MAP4, OGDH, CAPNS1, RBM25, PPP6R3, SNRNP70, RTCA, RARS1, HSPA5, UBR4, CCT8, GFPT1, CDC37, HSP90AA1, CSK, ATXN2, YWHAQ, EIF5B, PCBP1, MAP2K2, HAL, ABCE1, SUCLG2, RAB21, PARP1, RPA3, PYGL, RACK1, UFL1, TUFM, TRIM25, PCBP2, FANCI, NDUFS7, AP2A2, ACOT7, ATP5F1C, RPL6, SERPINB12, LARP7, ENO1, CHD1, U2SURP, ZC3H18, POLR1C, EIF3L, ANKRD17, PPA1, SEC23A, NPEPPS, UTP20, MRPS31, MACROH2A2, RPL10, EXOSC10, CAND1, HELLS, DBN1, PPIA, AP1G1, TOP1, EIF3A, RSL1D1, OGA, C1orf198, MKI67, CPSF3, RPL13, GSK3B, HSPD1, MACROD1, NOB1, RBM39, VRK1, LUC7L, SMCHD1, GNL3, SRSF11, CFL2, CUL5, PARS2, DDX27, HSP90B1, DDX47, NOL10, EIF4G1, USO1, HNRNPAB, RPL35, RO60, RPS8, DNAJB6, PSMD12, EEF1D, LIMA1, CANX, TRAP1, EZR, EEF2, GEMIN5, RPL10A, SAMHD1, AP3B1, SFXN1, LTA4H, DIAPH1, FUBP3, SPTBN1, EIF2B4, ASS1, DLST, SUGP2, WDR75, RPL38, NPM1, TKT, PRPF31, RAB3GAP2, G6PD, MRPS22, HECTD1, UCHL1, CAPN2, ATP5F1B, NUP155, EIF3H, GYS1, USP11, LYAR, VBP1, CNN3, UTP18, IRS4, INA, PSPC1, ACACA, ESYT1, SUCLG1, GAPDH, EIF4B, HSPA9, CSE1L, LARP1, NUDT21, TBCE, RPL27, ANKHD1, PANK4, RBM14, DDOST, KHDRBS1, SRP9, CHMP2B, AASDHPPT, LARS2, CTTN, NUP188, PSAT1, GNAI3, NDUFA10, TAGLN2, ALDH2, EHD1, FARSA, ACAD11, PRPF19, CACNA2D1, CPS1, DHX30, FEN1, CKAP5, FARSB, OSBP, RNF2, HLTF, AK4, STT3A, CMPK1, CNOT1, GIGYF2, SMC1A, NMD3, EIF2S1, MRE11, RPL32

Column: media-1.xlsx-Sh-5_Fig4F-Unnamed_3; media-1.xlsx-Sh-6_Fig4G-Unnamed_3
Caption: known SQSTM1 interacting partners like KEAP1, PRKCI, NBR1, Ubiquitin and others (Figure 1E and **Supplementary Table 1**)
Genes (1236): HADHB, DEK, PFKM, NCAPD3, LZIC, DYNC1H1, RHOT2, TOP2A, ARIH2, TAMM41, FUS, USP54, RPL27, SMC5, ATP5F1A, SMC3, HSD17B12, DDX46, LDHB, TMEM33, EIF3G, FAF2, PDIA3, RALY, NIPSNAP1, EFHD2, GAPVD1, NUP98, REPIN1, DDX27, CTTN, RPA2, TIMM44, PYCR3, CTBP2, VCL, HSP90B1, PFKL, PSMC5, RAD50, AP2S1, MID1, MAGED1, TTLL12, CAPNS1, SRPK1, SFXN1, GEMIN5, TUBB, PDCD5, DOCK7, PSMC2, RAB21, RANBP1, SMC2, ARID1A, UBE2L3, HEATR1, ACIN1, DDX39A, SERPINH1, CHERP, HK2, IGF2BP1, NARS1, TPI1, CYFIP2, IDH3B, EIF4B, ACLY, BOP1, PSMD2, GPSM1, SERPINB6, COLGALT1, PNKP, PDHA1, TXNDC17, PRPF31, TRMT10C, TBC1D15, RBM39, TNPO3, PCBP2, MEPCE, DBNL, VPS29, VDAC2, RPS19, AP2B1, PFN2, RPL7A, NPM1, SF3B1, BUB3, TFG, ZC3H18, HSP90AA1, VCP, TGM3, FLNB, YWHAH, STXBP1, CSE1L, CKAP5, DDX17, ACOT7, USP39, PAK4, NCKAP1, RPL31, KIF11, DDX18, EDF1, MAGED4, NBR1, AP2A2, EIF3F, CAND1, PUM3, DARS1, LPCAT1, EIF3D, PRKCI, MRI1, PARK7, TUBB4B, RPL12, RPS7, CDK9, COPG1, PDCD6, TPX2, TTK, LARS1, ACAT1, AIMP1, DDX56, EDC4, DRG1, UNC45A, PKP1, MRPL14, RFC2, TAB1, DHX30, ISOC2, RBM14, TMPO, NOB1, NOLC1, GAPDH, PIN1, UCHL1, ARG1, ZC3HAV1, SMG9, PFKP, DSG1, CCT7, LASP1, PSMA7, AURKB, ZC3H13, IPO11, SBDS, UTP20, SF3B6, ANLN, CHD4, RRP12, RACK1, RECQL, AASDHPPT, UBA1, DDX5, BLVRA, SSRP1, NOP56, STIP1, IARS1, RAVER1, BMS1, GPI, PPIL1, BRIX1, IMMT, POLR2A, HNRNPAB, NDUFS7, SLC25A10, SEC31A, FTSJ3, SUCLG1, PCNA, NUMA1, AKAP17A, SMPD4, SECISBP2, GTPBP1, PSMB4, HAUS6, UBR4, RRM1, PDXP, RFC5, CAPN2, PDLIM1, TIMM29, SLC25A6, TNRC6A, EXOSC10, NUB1, RAD21, CTR9, PABPN1, ILF2, NCLN, MYBBP1A, ATAD1, MSH6, PSMA1, NNT, PDHB, PGP, HUWE1, LMNA, ANP32E, EEF2, TRMT2A, HACD3, PNN, MSH2, TUBB2A, CORO1C, NKTR, SRP68, TXN, PLAA, SURF6, RNF40, SFPQ, EIF3H, EPS15L1, ALDH1A2, SNRPD3, RPS28, DKC1, LIMD1, SRSF9, RSL1D1, PNO1, HDAC1, SMC4, BZW1, DNAJC7, MTOR, CBS, NAA15, SF3A2, PTPN23, CBR1, ELOC, PRDX4, SUPT6H, ETF1, TES, G3BP1, PRPF40A, RPL18, MDN1, OTUB1, MRPS22, GTF2F2, SACM1L, NAA50, LBR, AASS, RPL13, PSMD14, EHD1, PDP1, RPS21, HAX1, DLST, JUP, HYOU1, MRPL13, NUP188, PSMG1, AMOT, SUCLA2, HPF1, MAPT, NMD3, SEC63, ZYX, HDAC6, SMAP2, ALDH18A1, SON, VPS35, RPL28, FANCD2, GRHPR, FHL1, FAR1, CSNK2A2, PGD, HDHD5, HTATSF1, HNRNPR, RFC3, USP9X, MTCH2, DDX47, PLCG1, PRDX3, IGF2BP2, POLR1C, REPS1, NIPSNAP2, CDV3, LARP7, EXOC4, NAMPT, OGT, RPS6KA3, SMARCD1, SYNCRIP, EFTUD2, ACACA, KPRP, SMAP1, UBAP2L, GEN1, CTNND1, PSMD3, OLA1, HNRNPC, SPAG9, PMVK, RO60, SEC24C, WDFY1, MDH2, KIAA1191, MACROH2A2, PAK2, AHSA1, RBBP7, DDX54, PSMC3, SEC23A, GTF3C2, RRP1B, GRPEL1, HSPA9, CNN3, GANAB, CKAP4, NUP153, KHSRP, LDHA, ERH, POF1B, EIF2S1, FANCI, RPF2, EIF3A, PRIM2, KEAP1, COPB2, DPM1, FAF1, SRSF6, SERPINB12, IPO9, PKN2, SLC25A5, IDH3A, UQCRC2, XRCC5, MTA2, DNMT1, RPL37A, PARP1, GIGYF2, ADAR, PRDX1, CMPK1, CORO1B, UTP6, SNAP29, PAICS, PFN1, PYGL, RPL8, SEH1L, PSAT1, SYAP1, FKBP4, KIDINS220, NDUFA6, AARS1, PBRM1, SEC24A, EDC3, PUF60, ABCF2, FABP5, FBL, MRE11, AHCY, RIOK1, DNM2, HECTD1, ELP1, UGP2, HNRNPL, MRPL23, ANAPC1, LUC7L, RPS3A, PSMA5, RPA1, CPNE3, TARS1, CAPZB, UCHL5, SNRPA1, AP3B1, TP53, NDUFS1, FERMT2, TARDBP, EEF1G, NCAPG2, POP1, NANS, ZC3H14, RPL3, MTREX, YBX1, MRPS27, TUBB3, TFIP11, DCD, HSPA4L, MAPK14, CAT, GLO1, DLD, LRRC40, ARF4, INA, TRA2B, RPS27, GTF2I, MRPL18, RPLP2, RPS6KA1, NCAPH, RPL38, U2AF1, IMPDH2, MAGED2, RPS13, DDX24, TBK1, CNOT1, KIF22, PSMD8, SHKBP1, RPN2, LRBA, NUP205, RPL10A, RPL32, EIF4A2, CLUH, PRPS1, PUM1, BCAS3, ASCC3, SUPT16H, PHGDH, PRPF19, INTS5, ATXN2L, ERCC6L, DDOST, CCT5, RNF2, WDR36, PRPF8, RBM25, DRG2, PTBP1, LMNB2, YWHAZ, AHNAK, NUP107, LYAR, API5, ALDH1L2, ZNF598, TGM1, CUL4B, EIF3B, SUPT5H, CPSF6, ATAD3A, RUVBL2, LARP4, NCAPG, SAMHD1, TXLNG, SPTAN1, PRDX6, RPS8, PIK3C2A, EIF2A, PDLIM3, EIF4G2, TWF2, RBMX, ANXA1, SART3, GMPS, COPS4, RPL19, EIF4G1, TBCE, GDI2, PC, HADHA, ABCD3, HELLS, CUL5, PPA2, SNRNP200, TRIP13, LRPPRC, NUP155, SOAT1, SNX2, SETD1A, SMG7, ADSL, CPSF3, GNL3, RPL21, CCNB1, RPL35, TRABD, EIF3I, DDX23, LTA4H, LGALS7, TRIM25, MAPK3, PDLIM5, HNRNPH1, DNAJC11, TTC4, SASS6, MCM2, HNRNPD, HSPA4, RAB3GAP1, ERLIN2, CIP2A, C2CD5, PUS1, PRRC2C, PPP1R8, CCT6A, SLK, DCAF7, RCC1, NLRX1, ATXN10, PLEC, DNM1L, HDLBP, ENO1, EGLN1, PTBP3, RANBP2, KPNA6, PPP6R3, NUP160, CDK2, STRAP, EPB41L3, CC2D1A, NUDT21, EPPK1, SNCA, TNPO1, IST1, KPLCE, AP1G1, N4BP1, XPOT, ATG2B, IDI1, STXBP3, SRPRA, VDAC3, PSMC4, HSPB1, VDAC1, SRP72, HSD17B4, WDR3, SRP9, TOP2B, SSR4, SND1, PRPF3, ALDOA, CRNKL1, RAN, ANKHD1, MTHFD1L, VTA1, SLC1A5, IDH2, GTF3C4, HNRNPU, CTCF, KPNA1, SLTM, LARP1, CUL1, PDCD11, RBM15, SEC23IP, NOL10, EIF5B, SRSF3, NCBP2, GPATCH8, NUCLEOLIN, ESYT1, EIF2AK2, CCAR2, GYS1, HNRNPF, CACYBP, KARS1, HCFC1, EML4, KDM1A, TARS2, PRDX2, PPP1R12A, DHX36, NUP93, RPS2, KRT6B, GSPT1, TTC9C, AGO2, KIF2A, HSDL2, CDC37, ARL6IP5, NOP58, GCN1, ASS1, PTGES3, CHORDC1, SMARCA4, MKI67, EIF2B4, TUFM, CDK4, CEP85, ATP1A1, RPL34, PCBP1, ATXN2, PPP2R1A, PCK2, FLOT1, USP11, DIS3, NIPBL, DSC1, SHMT2, PSMC6, MRPS2, DDX21, DHX38, SEC16A, LYPLA1, PLEKHA1, PSPC1, HADH, GFM1, PRP4K, PGAM1, UTP15, POLR2C, LARS2, RPL5, EIF4E2, RBM34, MRPS9, RPS14, PDCD6IP, PSMA4, SAE1, ATP2A2, MRTO4, GALK1, SF3B3, ROCK2, ABCE1, RPL24, HNRNPH2, OSBP, ZNF280C, CDC5L, COTL1, NOL6, NSUN2, RUVBL1, NUP133, SEC11A, GSK3B, NDUFS2, SNRNP70, PALLD, THOC2, ADD1, CCT4, DHX37, LIG3, AGFG1, CSNK1A1, RPS17, CNOT3, TP53BP2, USP24, RPL4, PNP, VARS1, CPSF7, PTDSS2, NDRG1, OCRL, CCT8, CSNK2B, HSPE1, ZNF22, TLN1, VRK1, UBLCP1, CHD1, P4HB, SPART, DSP, PHB1, RPL10, URGCP, HNRNPDL, CCT2, SF3A1, TBCD, PPP2R5D, RPS4X, CTPS1, HNRNPK, PAPSS1, ARL1, PLS3, ESYT2, FCF1, RAB1A, PRPF4, ANXA7, NAT10, SNX6, BYSL, PDIA6, KIAA1671, GSTM3, DHX15, XPO7, PPAT, UFL1, SLC16A1, WRNIP1, TIPRL, VPS26A, RPL7, RPSA, KNTC1, RPS9, RPS23, BUB1B, ANXA6, CAPN1, POLR2B, DCPS, SRSF11, MCCC1, FARSB, TCF25, HSP90AB1, TMCO1, PRPF6, RPS20, TCERG1, SRSF7, RPS6, PPIG, CCAR1, NSA2, MRPS16, SMARCA5, TSN, RPL22, ARHGEF2, ORC3, RTCA, MARK2, LYPLA2, FAM120A, CFL1, TMED10, RER1, H4C1, FXR2, COPB1, CUL3, MRPS34, HNRNPH3, RPS12, CLINT1, NONO, KIF2C, FASN, CYFIP1, STOML2, GART, TRIP6, DARS2, ILF3, POLR3A, AK4, IRS4, TUBA1C, ANXA5, ASNS, EBNA1BP2, PDLIM7, CUL2, SPTBN1, BCLAF1, EIF4A3, PPIB, RPP30, XAB2, P4HA1, ALDH2, DDX50, ABHD14B, ACTR2, AFDN, OGDH, DUT, ATIC, RANBP3, CLTC, MCM4, NUP85, GRWD1, VPS4B, XRN2, MTHFD1, PDS5B, TUBA1B, ACBD3, SKIC2, DHX9, KHDRBS1, ATP6V1A, ABCF1, CFL2, DIMT1, AAK1, PPIA, ZMPSTE24, PHB2, NUDC, TNRC6B, RARS1, TOP1, STAT1, HSPBP1, VBP1, RPL23, PRKAA1, PSMD7, RPS24, BCCIP, NOC2L, FAM50A, MCM3, STT3B, HSD17B10, SUGP2, TELO2, PMPCB, ATP6V1H, MAP1B, VIM, MOV10, CASP14, RPL35A, MYO1C, RPL6, TRAP1, RRM2, CHMP2B, AP3D1, GSK3A, CLIC4, PELO, NDUFA9, RPS11, HSPA5, PTPN11, STK3, TTF2, HP1BP3, UBA2, EPRS1, PPME1, IQGAP1, USO1, KPNB1, PSMC1, PANK4, UQCRC1, YTHDF2, SH3PXD2B, XPO5, URB1, LIMA1, ERO1A, MAP2K2, EZR, CCT3, SUGT1, DDX39B, CSDE1, URB2, USP10, HSPA8, ADSS2, CSK, NCAPD2, WASHC5, RPL15, C1orf198, PSMD4, ALDH1B1, GTPBP4, COPG2, SQSTM1, AP1M1, PRPF38B, MPST, UTP25, TKT, HLTF, SRRT, IPO4, QNG1, FEN1, MYH9, DNM1, AP3M1, RPS5, ZNF326, MATR3, MCM7, MCMBP, SNRPE, ALDH9A1, TRIP12, COPS2, TCP1, G6PD, DYNC2H1, MON2, IARS2, HSPH1, GOT2, GNAI3, PPP1CB, PARP2, RSRC1, TSFM, MACROD1, ATP5F1C, NKRF, SLC25A13, PSMD13, MAP4, DNPH1, POLD2, ELAVL1, SLC25A3, PSMD6, RPA3, ATP5F1B, CAD, PGM2, TP53RK, PRKAR2A, TEX10, PPP2R2A, RPS15A, PPA1, MYO6, PRICKLE3, CYB5R3, ACAD9, NT5DC2, PWP2, DDX1, PRPS2, UBA3, LUC7L2, IPO8, MRPL15, UQCR10, RPS3, RPL9, SMC1A, MT-CO2, MCM6, YARS1, CPVL, PPL, EIF3E, ACTN1, PDCD4, NUP210, GNL2, PNISR, UBE2T, HNRNPM, PES1, BAZ1B, TFRC, MACROH2A1, MYH10, PYCR2, CLPB, U2AF2, ENSA, SRRM2, HSPD1, C1orf35, PJA2, LTV1, NDUFA13, TECR, VIRMA, FH, DBN1, UBA6, EPB41L2, NOP2, FDPS, PRKDC, GNB1, NSDHL, NCBP1, PKM, RPTOR, CALR, PYGB, CACNA2D1, ELP4, PYCR1, SEC24B, SLC25A1, STT3A, MSN, HK1, SF3A3, HAT1, TAB2, DNAAF5, LMNB1, SLC25A4, ARFGAP1, GEMIN4, YWHAQ, QTRT2, ACOT9, ZNF512, EPB41, DIAPH1, DHX8, MAPK1, EIF3L, ARFGAP2, HNRNPA3, NOC3L, RHEB, XRN1, RBM26, EEF1A2, KLC1, PFAS, PPP6C, CMTR1, XPO1, NPEPPS, UBE2I, NHP2, SRM, TBL3, RPS16, USP5, RCC2, TUBGCP2, XRCC6, RPL36, CANX, SEC23B, DNAJB6, AQR, SIN3A, DPYSL2, RPL14, TRIM28, ACTN4, NAA10, HNRNPA2B1, PIN4, HNRNPUL1, OAT, CWC22, SNRPD2, NSF, CDS2, FLNA, JPT1, USP7, PSMD12, U2SURP, POLD1, BPNT1, YWHAE, PICALM, SSB, PGAM5, RNF214, APEX1, AIFM1, CTBP1, HBS1L, RPL27A, BRD2, KIF14, PA2G4, TIMM50, LONP1, COPA, DCPH1, FLOT2, WDR6, SLC25A11, IPO5, HEATR3, RPL18A, DNAJA1, KIF5B, CIAPIN1, RPN1, ANKRD17, UBAP2, RPL23A, RAB3GAP2, AP2M1, DNTTIP2, EIF3M, EIF4A1, DDX20, KPNA2, GNL1, RPL30, FARSA, SYNRG, ARCN1, AP1B1, DDX52, ADNP, PRMT1, DDX6, RPS18, MCM5, TAGLN2, SMCHD1, SEC61A1, FASTKD4, UTP18, HTT, IPO7, UPF1, TUBB6, CAPZA2, CDIPT, SERBP1, DNAJC2, AGPS, PGK1, FUBP3, THRAP3, HDDC2, CKB, RTCB, RPL11, ATL3, SCYL2
